Paper: PMC4480957
Gene lists read by software from the paper's tables and supplementary files (Rummagene). Names were converted to human gene symbols, whatever the organism studied; row order is not kept.

Column: 1471-2164-16-S8-S4-S1.pdf-0-gene_s
Caption: A set of **1**  Additional file 1Supplementary Table 1, Supplementary Table 2, Supplementary Table 3, Supplementary Table 4, Supplementary Table 5  Click here for file
Genes (25): ITIH1 LAMP3 PCSK9 SUGP1 RPL12 FAM178B SEMA4C USP24 SART3 GARNL3 DRC2 RALGDS PBRM1 EARS2 GGA2 ZNF79 SPTBN2 PLEKHA4 NUCB1 LRSAM1 RPGRIP1 ITIH4 SIGLEC1 MAMSTR TM6SF2

Column: 1471-2164-16-S8-S4-S1.pdf-1-CELSR2
Caption: A set of **1**  Additional file 1Supplementary Table 1, Supplementary Table 2, Supplementary Table 3, Supplementary Table 4, Supplementary Table 5  Click here for file
Genes (13): C6orf15 PSORS1C1 DUS4L POU5F1 HLA-C INPP5D HLA-B SORT1 CCHCR1 ANKRD28 TCP11 ATG16L1 MYBPHL

Column: 1471-2164-16-S8-S4-S1.pdf-2-C9orf96
Caption: A set of **1**  Additional file 1Supplementary Table 1, Supplementary Table 2, Supplementary Table 3, Supplementary Table 4, Supplementary Table 5  Click here for file
Genes (22): APOA4 CACFD1 PEMT NT5C2 REXO4 RAI1 DCPS ADAMTS7 SMG6 CHRNA3 ATP5MC1 IFIT1B KANK2 CTSH SNF8 BUD13 MORF4L1 GIP SMARCA4 UBE2Z TTLL6 P2RX7

Column: 1471-2164-16-S8-S4-S1.pdf-3-DNAJB4
Caption: A set of **1**  Additional file 1Supplementary Table 1, Supplementary Table 2, Supplementary Table 3, Supplementary Table 4, Supplementary Table 5  Click here for file
Genes (24): DAG1 ATG16L1 GBA1 IL18R1 ERAP2 RNF123 CAMSAP2 F11R CAMKV TRAIP DTNB SNX17 GCKR PHTF1 IFT172 SP110 IL10 BSN IL33R ERAP1 APEH CAST SP140L SANBR

Column: 1471-2164-16-S8-S4-S1.pdf-4-PDLIM4
Caption: A set of **1**  Additional file 1Supplementary Table 1, Supplementary Table 2, Supplementary Table 3, Supplementary Table 4, Supplementary Table 5  Click here for file
Genes (12): MICA RPS6KA2 PSORS1C1 CCHCR1 MICB IRF1 PSMG4 C6orf15 HLA-B RSPH3 RNASET2 HLA-C

Column: 1471-2164-16-S8-S4-S1.pdf-5-DNLZ
Caption: A set of **1**  Additional file 1Supplementary Table 1, Supplementary Table 2, Supplementary Table 3, Supplementary Table 4, Supplementary Table 5  Click here for file
Genes (17): GSDMA ENTR1 WDR18 GALC MYRF PSMD3 SNAPC4 IL15RA GSDMB STIP1 PMPCA MED24 MLX TRPT1 SULT1A1 GPX4 FERMT3

Column: 1471-2164-16-S8-S4-S1.pdf-6-CIRBP
Caption: A set of **1**  Additional file 1Supplementary Table 1, Supplementary Table 2, Supplementary Table 3, Supplementary Table 4, Supplementary Table 5  Click here for file
Genes (23): TMEM50B IL10RB MAMSTR H3C4 GART L3MBTL2 CIRBP MTMR3 MICB IFNGR2 PLEKHA4 SF3A1 RPL3 WDR88 SLC2A4RG RAVER1 MOV10 PFKL KEAP1 SON MCCD1 ST7L ICAM5

Column: 1471-2164-16-S8-S4-S1.pdf-7-DDX39B_ATP6V_1G2-DDX39B
Caption: A set of **1**  Additional file 1Supplementary Table 1, Supplementary Table 2, Supplementary Table 3, Supplementary Table 4, Supplementary Table 5  Click here for file
Genes (18): LTA VARS1 MSH5 ATP2B1 LST1 CLIC1 FES PHTF1 RCCD1 BAG6 PRRC2A SANBR PLCH2 MAN2A2 LONRF2 PRC1 MMEL1 SF3A3

Column: 1471-2164-16-S8-S4-S1.pdf-8-PXK
Caption: A set of **1**  Additional file 1Supplementary Table 1, Supplementary Table 2, Supplementary Table 3, Supplementary Table 4, Supplementary Table 5  Click here for file
Genes (13): ZFP57 HLA-DQB2 HLA-DRB5 HFE HLA-DQB1 HLA-A ZCCHC4 PXK HLA-DRB1 PPIP5K2 HLA-DQA1 ANAPC4 HLA-G

Column: 1471-2164-16-S8-S4-S1.pdf-9-TAP2
Caption: A set of **1**  Additional file 1Supplementary Table 1, Supplementary Table 2, Supplementary Table 3, Supplementary Table 4, Supplementary Table 5  Click here for file
Genes (23): IL2RB CDK4 AGAP2 SLC37A1 PSMD3 TFF1 MED24 FBXW2 GSDMB C1QTNF6 UBASH3A BLK ZNF335 GALT PHF19 IL15RA GSDMA TAP1 RSPH1 RNASET2 PHTF1 C5 CNTRL

Column: 1471-2164-16-S8-S4-S1.pdf-10-IL10
Caption: A set of **1**  Additional file 1Supplementary Table 1, Supplementary Table 2, Supplementary Table 3, Supplementary Table 4, Supplementary Table 5  Click here for file
Genes (15): HLA-DQA1 DPP4 TAP2 PYROXD2 HLA-DRB5 HLA-DRB1 LONRF2 HLA-DQB1 CDK2 ESYT1 SKAP2 ADAMTS7 MORF4L1 CHST10 HLA-DQB2

Column: 1471-2164-16-S8-S4-S1.pdf-11-PRM1
Caption: A set of **1**  Additional file 1Supplementary Table 1, Supplementary Table 2, Supplementary Table 3, Supplementary Table 4, Supplementary Table 5  Click here for file
Genes (23): SLC37A1 ICAM5 MTMR3 MED24 CFDP1 KRI1 DNAH2 GSDMA KEAP1 CD226 GSDMB KRT27 RSPH1 KCNAB3 PSMD3 PDE4A ACSM2A UBASH3A SULT1A1 TFF1 SIRPB1 RAVER1 KRT24

Column: 1471-2164-16-S8-S4-S1.pdf-12-SF3A1
Caption: A set of **1**  Additional file 1Supplementary Table 1, Supplementary Table 2, Supplementary Table 3, Supplementary Table 4, Supplementary Table 5  Click here for file
Genes (14): BBS7 SENP2 HLA-DRB5 HLA-DQA1 WFS1 CCNA2 TRPC3 HLA-DRB1 C1QTNF6 HLA-DQB1 IL2RB SF3A1 PPARG ANXA5

Column: 1471-2164-16-S8-S4-S1.pdf-13-HLA-DQB2
Caption: A set of **1**  Additional file 1Supplementary Table 1, Supplementary Table 2, Supplementary Table 3, Supplementary Table 4, Supplementary Table 5  Click here for file
Genes (15): ABCC8 MAN2A2 HLA-DOB ARAP1 TSGA13 RCCD1 TMPRSS12 SLC11A2 PRC1 USH1C TAP2 LETMD1 ARHGAP28 SEC61A2 P2RX7

Column: 1471-2164-16-S8-S4-S1.pdf-15-Unnamed_7
Caption: A set of **1**  Additional file 1Supplementary Table 1, Supplementary Table 2, Supplementary Table 3, Supplementary Table 4, Supplementary Table 5  Click here for file
Genes (12): STKLD1 MICA RPGRIP1 TEC HLA-C IL12RB2 AP4B1 DENND3 DMKN HLA-B GCKR USP14

Column: 1471-2164-16-S8-S4-S1.pdf-16-MICA
Caption: A set of **1**  Additional file 1Supplementary Table 1, Supplementary Table 2, Supplementary Table 3, Supplementary Table 4, Supplementary Table 5  Click here for file
Genes (15): QSOX2 HLA-A HLA-DRB1 ICAM3 SNAPC4 CLEC2D SPEF2 ARHGAP42 PPIL2 PSMB8 GSDMB ETS2 VEGFB IRF5 HLA-F

Column: 1471-2164-16-S8-S4-S1.pdf-17-CD68
Caption: A set of **1**  Additional file 1Supplementary Table 1, Supplementary Table 2, Supplementary Table 3, Supplementary Table 4, Supplementary Table 5  Click here for file
Genes (8): NCKAP1L HLA-DRB1 ATF1 GSDMB PSMB8 ICAM3 CD68 INTS8

Column: 1471-2164-16-S8-S4-S1.pdf-18-Unnamed_2
Caption: A set of **1**  Additional file 1Supplementary Table 1, Supplementary Table 2, Supplementary Table 3, Supplementary Table 4, Supplementary Table 5  Click here for file
Genes (11): WFS1 USP14 CACNB3 PTPN22 KCNJ11 NOD2 LIPA ARHGAP42 CNR2 MST1 CD40
